Gene lists read by software from the paper's tables and supplementary files (Rummagene). Names were converted to human gene symbols, whatever the organism studied; row order is not kept.

Genes (9): BCL2 BMP2 BMP6 CCL2 GAPDH IL6 NLRP3 RUNX2 SPP1
Column: ijms-25-04787.nxml-Table_1-Primer

Paper: PMC11084476
